Source: Rummagene, which extracts columns of genes from supplementary tables. Genes are given as human symbols even where the study used another organism, and not in the table's order.

Genes (29): ADAR, COX7C, EGR1, IFI35, IFI6, IFIT1, IFIT2, IFIT3, IFITM3, IL6, IRF7, ISG15, LAG3, MX1, OAS1, OAS2, OAS3, OASL, PML, RPTOR, SERPINB9, SMURF1, SP100, STAT1, STAT2, TRIM22, TRIM25, USP18, XAF1
Column: TEMI_A_2432345_SM8024.pdf-3-GEN

Genes (20): CXCL6, CXCL9, DVL2, EGR1, FOS, IFI6, IFIT2, IFIT3, ISG15, MID1IP1, MX1, OAS2, OAS3, OASL, PML, PPP3CA, SMAD5, TSC2, USP18, WDR45
Column: TEMI_A_2432345_SM8024.pdf-4-GEN

Genes (30): AHR, BCL6, CCL20, CXCL1, CXCL2, CXCL3, CXCL8, DUSP1, EGR1, FNIP1, FOS, GADD45B, IFNB1, IFNGR2, IL2, IL6, JAK1, JUN, NFAT5, NFKBIA, NR3C1, OASL, PIK3R1, SERPINB9, STAM, TET2, TICAM1, TNF, TNFRSF10B, TRAF3
Column: TEMI_A_2432345_SM8024.pdf-5-GEN

Genes (38): ACSL5, AKT1, ALDOC, CD9, COX16, COX5B, COX6B1, CTSD, CTSW, DHRS4, GNAI2, ITGB2, LAMP2, LPAR6, MAGED1, MAP2K2, MIF, MTHFD1, NCAPG2, NDUFA2, NDUFB9, NME2, NSD2, OAT, PDK1, PFKL, PHGDH, PKM, PPIA, PSMB10, RAC2, RPTOR, SCD, SLC2A1, TKT, TP53, UQCR10, UQCRQ
Column: TEMI_A_2432345_SM8024.pdf-6-GEN

Genes (43): BCL6, CD69, CTNND1, CXCL1, CXCL2, CXCL3, CXCL8, DIABLO, DUSP1, EGR1, FOXO1, GADD45B, IFI6, IFIT1, IFIT3, IFNGR2, IL4R, IL6, IL6ST, IRF1, IRF7, ISG15, JUN, JUNB, LAG3, MAP3K14, MTOR, MX1, NFKBIA, NR3C1, OAS1, OASL, PIK3R1, PTGER4, RELA, SERPINB9, SLC3A2, SRC, TICAM1, TNFRSF10B, TRAF6, USP15, USP18
Column: TEMI_A_2432345_SM8024.pdf-7-GEN

Genes (44): ACSL5, ATP5MF, ATP5MG, CALM1, CASP3, CCL28, CD3G, CD7, CDC26, COX5B, COX7B, DHRS4, DOCK2, GZMA, IFNAR1, IL10RA, IL16, IL32, ITGB2, JAK2, LAMP1, LAT, LCK, MAP2K7, MTHFS, NCAPH, NDUFA1, NOTCH1, PARP1, PTPRC, PYCR2, RDH14, SH2D1A, SHMT1, SLC25A6, SMAD2, SMC2, TFDP1, TRAT1, TRIM33, TSC2, UBE2F, VAV1, WAS
Column: TEMI_A_2432345_SM8024.pdf-8-GEN

Paper: PMC11632933
